Paper: PMC13646353
Source: Rummagene, which extracts columns of genes from supplementary tables. Genes are given as human symbols even where the study used another organism, and not in the table's order.

Column: DOM-28-10428-s002.xlsx-ST10-Unnamed_1
Genes (888): WARS1, RNASE2, PIANP, EVL, FAIM, PDXK, SELE, PDE4A, IDH1, ART4, TNFSF15, IGFBP1, CD36, APOF, SYT11, KLK13, ALDH1A1, ADSS1, PRSS8, FCN2, FLRT2, MAPK13, NPL, TMEM190, FAH, ITIH4, OXT, FAM177A1, IGFBP3, HEXB, NAGK, RIDA, ALB, ITLN1, ADH1C, KLK14, CXCL8, IL1RAP, IL12B, NOTCH3, CFHR5, NDRG3, FAM3D, IL17B, PLEKHA7, LRIG1, S100A12, MASP1, HAPLN1, TFF1, CLIC5, LEFTY2, DEFA5, HP, HTATIP2, P4HB, COLGALT1, AHSG, WFDC5, ST3GAL1, FGFBP3, C3, MMP9, ASAH2, GSTM1, ENPP6, LYZ, FCGR3A, RPIA, CFHR1, BPIFB1, IDUA, CHL1, SRA1, HSPG2, DNAJB9, QPCTL, SIGLEC9, ADIPOQ, SERPIND1, ICAM1, PCOLCE, TLL1, LGALS3, ADGRF5, CXCL16, HGFAC, IGFBP4, CSF2RB, GCKR, FCRL6, COL6A3, KLB, IL2RB, ALDOB, NUCB1, FKBP4, ERAP2, SCUBE1, RARRES2, KIRREL2, NCAM1, DNAJB4, APOE, CYTL1, FAM234B, PSAPL1, RFK, OLFML3, RNASE3, FCRL4, SVEP1, CRYGD, PSAT1, RIGI, LINGO1, HSPA1A, LAYN, CREG1, LILRB2, HAPLN4, CXCL5, CHST9, ACAP2, DLK2, SHH, NUDT1, TMEM132D, MAN2B2, FBLN5, ENPP7, ANGPT2, NADK, ENPP2, TNFRSF21, LAMC2, TAGLN, PXDN, GGH, CST2, IL1R2, MET, GPC1, CYRIB, SEMA7A, CCL18, AOC1, CA1, MSR1, FCRL1, CILP2, VASN, ASRGL1, HAVCR1, GOLM1, CD300C, ALDOC, NNMT, CD8A, UNC5D, CD4, PAICS, GP1BA, BDNF, PLXND1, CRP, IL5RA, TINAGL1, UROS, PSG3, GSN, EFNB2, SWAP70, XRCC4, THBS2, GNPDA1, B3GALT6, TIMP2, SH3BP2, ACAN, CA6, MYORG, FBP1, BLVRB, GXYLT1, GRHPR, LTF, SERPING1, IGSF3, CD48, EGLN1, TMEM132C, NMB, SERPINA1, CD177, IGFALS, CST6, ULK3, PYGL, PTGES2, ITPKA, LRRC15, SORD, ARSA, PRSS57, CPOX, CD14, COLEC11, KCNAB2, HSPA13, TPP1, RNASE1, SCARA5, TNFSF14, EPO, KLK7, PRCP, GHR, NT5E, ALDH3B1, PLA2G2A, LAG3, TMEM132B, MMP19, BCAN, IFNLR1, CSNK2B, CRHBP, LRP12, ADA2, HS6ST3, AGRP, TLR2, IL18BP, PNLIPRP1, NPNT, MICB, BST1, PLOD3, GCA, AIF1L, FAM20B, ACAT2, CCL25, CNTN2, SPINK4, LGALS4, SEPSECS, WFIKKN2, PLOD2, IGDCC4, SCG3, ASGR1, CTRB1, ADAMTS15, CRISP2, PCSK2, MGAT4B, TNFRSF1A, IL1R1, MPO, APOA5, A1BG, CD58, BPHL, CTSO, F13B, PGM1, SEZ6L, ANXA1, CNDP1, PECR, DNPH1, PGLYRP1, HHIP, LUM, SEMA5A, FGG, NDST1, C6, PSG4, EPB41, MAN1A2, LRP4, PRSS2, PFKM, PLXNC1, F7, MX1, TGM4, F5, WFIKKN1, BOC, CFHR3, LILRA3, MANBA, SERPINB8, GFRA1, KIR2DL4, LRRTM4, FGFR1, MFAP4, CNTN1, DLK1, LEPR, HDGF, CA8, SERPINF1, PROC, CHST4, CTSV, UAP1, UPP1, JUND, GNPTG, SF3B4, UGDH, F11, ACAA1, THYN1, ATRN, COL15A1, CELA2A, HSPA1B, PTPRS, ADAM23, GNMT, NOTUM, CST3, VWF, SAT2, EVA1C, TNFSF13B, RHOC, INHBB, NRCAM, UROD, FTCD, UNC5C, CD160, FGF23, ENPP5, PLAUR, NAGPA, ROBO1, DDT, ST8SIA6, GSTO1, F2, EFNA5, GFRA2, ANGPTL3, ECHS1, MYZAP, MYDGF, PCSK7, ANGPTL4, C2, PLTP, ENTPD5, PLA2G7, RBP4, CHST12, CLEC12A, TNFRSF1B, NPPA, NQO1, DSCAM, MMP12, POFUT1, SERPINA11, ESM1, NID2, ROR1, GLRX, LPO, SIGLEC14, MPG, RET, CDHR5, EPHA1, CCL4L1, CHAD, CREB3L4, SERPINA10, TREM1, CCL28, TESC, CSF1R, OAF, CCS, BPNT2, CTSS, FOLR2, CD300A, DCLK1, DNER, ETFA, PLCG1, ENGASE, RPL12, EFEMP1, TES, SCGB3A1, ENTPD1, ADAMTSL1, C7, PLA2G12B, SNX1, CHRDL2, BMP7, TNXB, SLITRK1, LBP, F10, ANKRD27, PILRA, MATN4, B4GALT6, RCAN1, SDF2, EPHB4, ARHGEF25, CETN3, MYOM2, NPTXR, RELT, COL6A1, RBP7, ESD, VOPP1, RBP5, IL36R, DSG2, VEGFA, CD209, ADAMTSL2, PSMB1, PTGR1, CBLN1, CNTFR, NPTX2, CCDC126, VARS1, ICAM5, PPP1R1A, DEFB104A, SIGLEC5, SLAMF7, CRELD1, LIFR, CR2, NPPB, IGFBP5, DNAJB12, TNFSF12, IL11RA, LGALS8, LGALS3BP, CPQ, FGFBP1, ANG, ACE, CAMP, PLAT, TCN1, APOL1, MRC1, CDH17, COLEC12, ADM2, BPI, SHBG, SOD3, SIRPG, PLG, PRSS22, HAVCR2, COL3A1, CCM2, ASL, NCAN, IGF2R, IL18R1, SERPINB13, NTM, SDF2L1, TCL1A, EPHA4, CPZ, CRYZ, HSPA1L, FJX1, NAAA, MGP, CXCL1, CCL3L1, SEMA4A, CCDC80, NCR3, LRP8, CFHR4, IGLON5, DNAJB6, SAA2, GLTPD2, PRSS3, FMOD, PCBD1, NSF, RPS6KA1, TLE5, PSMD9, KLK10, ADGRG1, PPT1, PDCD6, NCF1, BCHE, RTN4R, ARHGAP25, MANSC1, INSR, THBS4, FAM3B, MFAP2, SERPINA5, MMP8, C1QTNF3, PDLIM4, PROK2, CFB, GRAMD1C, CDON, NCAM2, NLGN1, GSTT1, CCL22, AKR1C3, LARGE1, CBLN4, CTSF, ART3, IL18RAP, SEMA6B, IL22RA2, TLR3, CD72, CHI3L1, LILRA5, DLD, RNASE6, SPP1, DPY30, GBP1, PPA1, CTSZ, ENTPD6, RFESD, SLITRK3, FSTL4, SERPINE1, NAGLU, CTSH, UXS1, GKN2, ESS2, CFI, GALP, FCRL3, CRISPLD2, MCEMP1, KYNU, ITIH1, MAD1L1, FCER2, HMG20B, SAA1, RNASE4, TGFBR3, STAMBPL1, AGER, PCDH10, OBP2B, ITIH3, AIF1, CDH5, MANSC4, OGN, APOA4, SIGLEC6, LRIG3, CR1, POSTN, ADH1B, NT5DC3, DLL1, CCL3, KYAT3, RECQL, AGRN, SCUBE3, CLMP, MAN1C1, DEFB1, APOM, CPB1, SERPINC1, VNN2, BRSK2, CD248, CNTNAP2, VAT1, OLFM1, C1orf56, ACP5, MRC2, LRP11, IL1RN, CTSD, CHGB, DHX58, CLSTN2, SAA4, MFGE8, CYB5A, ALDH2, PTPRU, GATM, OSMR, RGMB, MXRA8, SLAMF6, PTK7, DCTPP1, CPB2, CPN2, MYBPC1, TNFRSF17, IFI16, PCOLCE2, GPNMB, BTNL9, LCN2, BPIFA2, TNFSF8, KIR2DL2, RGMA, PIGR, ACVRL1, GDF15, PRSS27, AMY1A, FCGR3B, DPT, PKDCC, CPM, FETUB, FOLR3, NRP2, ISLR2, BIN1, OMG, MIA, FSTL1, GAS1, SLITRK5, C1S, FN1, SPOCK2, GLIPR2, TIMP4, ADI1, APOH, C4BPA, LGALS9, PLA2R1, C8G, KNG1, VTN, CA3, DEFB4A, SFTPB, MICA, GALNT13, LTBP4, SGK3, SPON2, OLFM2, FGL1, PREP, GM2A, INSL5, LDHA, AKR1C4, CHI3L2, PZP, SERPINA9, LGMN, IL27RA, IGF1R, SELPLG, IGFBP2, SLITRK6, TALDO1, SIGLEC1, APCS, TGM3, FBP2, EDIL3, ENO3, DCXR, KLKB1, ERO1B, CCNH, SEMA3C, CXCL12, CLEC3B, LEAP2, MMP7, CRTAC1, GRN, HBZ, PLXNB2, UGT1A6, ACY1, AMBP, CST1, GALNT16, ANTXR2, CXCL10, FBLN1, COL18A1, CPLX2, EPHB2, AKR7A3, HK2, C9, EPHA10, CLN5, VWC2, GFRAL, IGFLR1, HRG, PGLYRP3, MSMP, ATF6B, IL12RB1, KREMEN1, CD200R1, KIAA1549L, LILRB1, TPST1, FTL, C5, PSG9, CACNA2D3, INHBC, C1R, SERPINA12, BTD, CFH, COL1A1, IDI2, CRABP2, HGD, TFPI, UST, CTRB2, RBP1, LRRC32, PEAR1, ANXA2, MATN3, NEGR1, TRIL, ALDH3A1, TNFAIP6, ERAP1, NTN4, SECTM1, PLXNA1, GSTA1, SERPINB1, MINPP1, KRT1, LSAMP, IL16, CD109, GAA, CP, MUC16, HSD17B14, PDGFRL, CARD19, CD46, CFHR2, S100A16, BDH2, KIR3DS1, CTSB, ERBB3, GLCE, APOC1, ST6GALNAC6, CTSE, CFD, CCL21, MARK3, AFM, APOC3, NPW, SPATA20, ASF1A, CD200, IL10RB, DKK3, CD33, BTN3A3, COL11A2, GPD1, REN, SFRP1, PROS1, HTRA1, RNPEP, LY75, KRT20, HNRNPAB, APOB, VWA1, SIGLEC7, COL6A2, ADAM22, PNLIP, PPA2, POR, TIE1, FAM20A, TIMD4, ARF4, C1RL, CDCP1, ITIH2, ICAM4, TPST2, DAPK2, ADGRE2, SPINK6, ZG16, MVD, TMEM132A, EFNA4, SEMA6A, NPDC1, SIGLEC12, IGFBP7, ECI1, TF, SMPDL3A, PCSK9, FABP2, SERPINA4, LECT2, PPIC, DPEP2, MGAT2, FAM171A1, LCP1, CCL14, SERPINF2, ATP1B2, NTRK3, AMY2A, IBSP, TCEA2, TLR1, CCN5, BMPER, CAPG, MDGA2, ITIH5, ADH1A, EPHA2, NFASC, FABP1, SMPD1, FAS

Column: DOM-28-10428-s002.xlsx-ST11-Unnamed_2
Genes (876): IL18RAP, PGLYRP1, FGFBP1, GNMT, RELT, GRN, SERPINA10, NMB, ERAP2, UPP1, ZG16, SPATA20, CDON, WFDC5, HBZ, LTF, SERPINF1, C2, ENO3, RIGI, HAPLN1, GFRA1, GFRA2, NOTUM, PYGL, NT5E, CD72, RBP1, ACE, GDF15, GCA, OLFML3, CFH, NCF1, CTSH, IFI16, GSTT1, NPPA, LTBP4, LRRTM4, CXCL5, UNC5C, GALNT16, DLK1, LINGO1, CCL21, HTRA1, LCN2, FMOD, CCL3, MIA, ANKRD27, EFEMP1, ANXA1, ITIH3, BTNL9, FGG, RTN4R, INHBB, ADAM23, CNTNAP2, APOL1, GHR, KIRREL2, TCEA2, PCDH10, NAGLU, VNN2, VARS1, CTSE, PNLIP, FGFR1, CELA2A, PCOLCE, IGDCC4, ENPP6, SHH, SERPINA4, ALDH3A1, CPM, AIF1, SIGLEC7, TMEM132C, MET, CD4, AHSG, HHIP, DEFB1, CCNH, PLXNB2, FBLN1, ADGRF5, LEFTY2, MANSC1, SERPINF2, PDGFRL, DNAJB9, CD33, MUC16, BPI, PLXND1, MSR1, ANG, SERPINE1, CRP, CCL22, LRRC15, TPST1, ADH1A, CSF1R, BTN3A3, APOC3, MYDGF, RNASE1, ECI1, COL18A1, ART3, ENTPD6, EGLN1, CHST12, BCAN, GAA, GSTA1, AMY1A, APOB, CHL1, CTSB, PLOD3, C5, APOH, EPHB4, COL3A1, ADIPOQ, GGH, TMEM132A, CDH17, DLD, LAMC2, CD300A, SPON2, CACNA2D3, IL11RA, RNASE6, ST6GALNAC6, SLITRK6, GATM, RET, SECTM1, CRYGD, MPG, DAPK2, RBP4, KRT1, CFHR4, CXCL1, SRA1, LGALS9, LSAMP, KREMEN1, COL15A1, SOD3, SHBG, ATP1B2, MICB, GPC1, XRCC4, ALDH1A1, FAM20B, CSF2RB, KLK13, BIN1, IGF2R, CCL25, SMPDL3A, MX1, ITPKA, ENPP5, APOE, SEZ6L, EFNA4, CRYZ, CA3, DCLK1, POR, COL11A2, ADAMTSL2, QPCTL, CFHR5, IL2RB, GSTM1, SVEP1, DSCAM, BCHE, FAM20A, CCL14, TFPI, NUDT1, IL12RB1, LGALS3, IGFALS, SCGB3A1, FGL1, ACY1, TNXB, BMPER, CPLX2, GLTPD2, SEMA5A, SFRP1, LAYN, KRT20, ITIH4, FCRL4, CTSS, HNRNPAB, DKK3, ARF4, VOPP1, LDHA, LYZ, SLITRK1, ARSA, VWA1, RNASE3, ANTXR2, CHST4, LAG3, IL17B, IL22RA2, MASP1, MARK3, LUM, UST, CST3, CLEC12A, CILP2, CCL18, F10, NPPB, LIFR, ALDOC, GSN, HSPA1L, FGFBP3, SLAMF6, IL36R, APOF, KLK7, APOC1, BPHL, EVL, ETFA, FTL, IL18R1, PLOD2, PPT1, S100A16, ECHS1, ADA2, SYT11, RBP5, ENPP2, ASGR1, ACAT2, CD300C, AKR1C4, PDCD6, PTGR1, IL1R1, RCAN1, PLCG1, PFKM, TMEM132D, NEGR1, EDIL3, FAM234B, IGFBP3, MICA, HAPLN4, SEMA6B, OLFM1, CNDP1, ASAH2, PZP, SERPINB1, PRSS22, BDH2, PNLIPRP1, MINPP1, ASF1A, HSPA1A, CAPG, CCDC126, CLMP, PCSK7, DSG2, CCL28, IL1R2, ARHGAP25, FAM3B, NLGN1, CTSO, OGN, TNFAIP6, SEMA6A, RIDA, FGF23, ESD, GPD1, CLEC3B, SIGLEC12, CRISP2, C8G, PROC, CPZ, ENTPD1, FABP1, PTPRS, IGF1R, FTCD, CR1, RPS6KA1, WFIKKN2, BOC, NOTCH3, IL1RN, LGALS8, GALP, ACAA1, TINAGL1, PLXNC1, CREG1, CD200, ANXA2, ALB, NTN4, SERPINC1, MVD, TESC, GCKR, DPT, FOLR2, LGALS3BP, RNASE4, PRCP, MANBA, MGAT4B, SERPINA5, VWF, IGFBP2, FETUB, KLK14, APOA4, LGMN, MAN1C1, PRSS57, TNFSF8, TMEM190, CCN5, LRP8, PREP, ANGPT2, GNPTG, PCSK2, ADM2, RHOC, TGM4, ICAM1, TIE1, PRSS2, PLXNA1, DPY30, KLK10, CXCL10, DEFB4A, SPP1, PSG9, TNFSF13B, LILRB1, CHI3L2, B3GALT6, CFD, UXS1, C1RL, FBLN5, HAVCR2, LRP12, NDST1, NTM, IDUA, MFGE8, TNFRSF17, CTRB2, UROD, PEAR1, ALDH3B1, DLL1, TMEM132B, JUND, PLAT, CFHR1, KLB, PCSK9, KYNU, MGAT2, LRP11, MMP9, COL1A1, MPO, CFHR2, BDNF, UROS, CARD19, HGFAC, VASN, CPN2, TLL1, CFI, MAN1A2, LRP4, TNFRSF1B, FCRL6, IBSP, EPO, PROK2, ACAP2, TCN1, C1orf56, ACP5, IL10RB, APOA5, CD14, NTRK3, COL6A3, MAPK13, MCEMP1, PLAUR, FAM3D, RGMB, CTSF, PPA1, SELE, TPST2, CFHR3, ADAMTSL1, SH3BP2, CD177, PIANP, CDHR5, DPEP2, CNTFR, COLGALT1, DCXR, CTSD, HP, MYBPC1, UGDH, AFM, FCGR3A, CST6, CHI3L1, BRSK2, MRC1, DCTPP1, HAVCR1, EFNA5, IL5RA, SORD, LBP, PTK7, NID2, TNFSF14, HSPA1B, CPQ, FCN2, COLEC12, CHST9, EPHA2, SERPINB8, ISLR2, SFTPB, ATF6B, RFESD, NAGPA, IL27RA, F5, TRIL, CD46, NFASC, CD8A, CYTL1, SAA2, LILRA3, CD160, BMP7, CXCL8, DHX58, CLN5, SERPINA9, PECR, S100A12, IGFBP7, FCGR3B, RGMA, SERPINB13, ROR1, IL12B, P4HB, PILRA, PLA2R1, LRRC32, NRP2, GLCE, CD209, PLEKHA7, ROBO1, PDE4A, KIR2DL4, POSTN, CETN3, TALDO1, CD36, TIMD4, PLTP, FKBP4, PLA2G7, ART4, BPIFA2, TNFSF12, C6, GRHPR, FLRT2, PPP1R1A, KNG1, UGT1A6, CHAD, SNX1, FOLR3, BPIFB1, GSTO1, MMP19, ADSS1, NAAA, SLAMF7, PTGES2, IGFBP4, MMP8, IL1RAP, OXT, CXCL12, MGP, FABP2, OAF, LRIG3, FAIM, GALNT13, CBLN4, HK2, RARRES2, ERAP1, WARS1, CPB1, TLR3, PPA2, BLVRB, RBP7, LGALS4, TAGLN, VAT1, ENGASE, SEMA7A, ST3GAL1, NCAM1, CXCL16, FAM171A1, ADAMTS15, CD248, C1QTNF3, PGM1, NPL, ASRGL1, PSAPL1, SCARA5, SERPINA12, SGK3, PSAT1, SDF2, TNFSF15, MXRA8, ANGPTL4, FCER2, GPNMB, VWC2, CNTN2, SMPD1, PLA2G2A, F11, TGM3, FCRL1, ESS2, NAGK, ERBB3, NCAN, FAS, SAT2, OMG, DNAJB6, CREB3L4, IGSF3, MSMP, IFNLR1, GBP1, MRC2, SAA4, CBLN1, RPIA, TPP1, SIRPG, NPTX2, CD48, AMY2A, F2, LARGE1, C1R, F13B, IGFBP5, C7, CYRIB, NRCAM, AMBP, MYZAP, MMP12, UAP1, AKR1C3, PSMD9, VTN, HMG20B, POFUT1, COL6A1, IGFBP1, MATN4, ADI1, PTPRU, IDH1, PCBD1, TES, THYN1, MMP7, SCUBE1, SLITRK3, PLA2G12B, NT5DC3, C9, PAICS, DNER, OLFM2, SPINK6, SELPLG, SCUBE3, PXDN, PGLYRP3, NUCB1, ICAM5, CCDC80, COLEC11, NADK, BPNT2, CPOX, CD109, ULK3, SERPING1, PRSS8, DDT, SEPSECS, IL16, CRELD1, TNFRSF1A, PIGR, CST1, ENPP7, ITLN1, CST2, TIMP2, FAH, CDCP1, NPDC1, NCR3, KCNAB2, PRSS27, STAMBPL1, AOC1, KIR2DL2, EPB41, EPHA10, FSTL4, CCL3L1, LEPR, CDH5, ANGPTL3, GLIPR2, SWAP70, FCRL3, CCL4L1, RFK, MDGA2, MANSC4, FSTL1, BST1, SLITRK5, MFAP2, SPINK4, CLSTN2, CTRB1, HGD, APCS, NQO1, C3, CAMP, AIF1L, GOLM1, IL18BP, SIGLEC5, MYORG, CTSZ, ALDH2, MFAP4, DLK2, GFRAL, AGRN, AKR7A3, PDXK, FAM177A1, KIAA1549L, LY75, SCG3, CYB5A, INHBC, CR2, SIGLEC14, COL6A2, PCOLCE2, INSL5, SIGLEC6, MAD1L1, CNTN1, LECT2, EPHB2, TLR2, LPO, CA6, CRISPLD2, KIR3DS1, GXYLT1, LILRA5, EVA1C, ST8SIA6, IGFLR1, BTD, SIGLEC9, APOM, SERPINA11, ICAM4, GP1BA, ALDOB, SIGLEC1, ACAN, B4GALT6, AGRP, INSR, SDF2L1, OSMR, NPW, SF3B4, CCM2, CFB, CRHBP, FBP1, PRSS3, ATRN, ASL, RNPEP, AGER, GKN2, ITIH1, ACVRL1, F7, NPNT, FBP2, ADH1B, SPOCK2, DNAJB4, LEAP2, REN, ESM1, CCS, C1S, TNFRSF21, FN1, ITIH2, TFF1, HSPG2, C4BPA, TIMP4, THBS2, IGLON5, EPHA1, GNPDA1, HRG, HEXB, EFNB2, SERPIND1, PSG3, UNC5D, CA8, KLKB1, ARHGEF25, PLG, MATN3, TGFBR3, RNASE2, NDRG3, PPIC, CTSV, WFIKKN1, RPL12, LCP1, ITIH5, SERPINA1, TLE5, SAA1, THBS4, HSD17B14, GAS1, LRIG1, ENTPD5, CRTAC1, IDI2, PROS1, CPB2, CHRDL2, PSG4, ADH1C, LILRB2, NNMT, GRAMD1C, DEFA5, FJX1, ADGRE2, CA1, TLR1, CD200R1, GM2A, DNAJB12, VEGFA, TCL1A, HDGF, RECQL, CP, MYOM2, A1BG, CRABP2, TREM1, PDLIM4, SEMA4A, CLIC5, NPTXR, PKDCC, OBP2B, HSPA13, DNPH1, CHGB, NCAM2, CD58, GLRX, CSNK2B, TF

Column: DOM-28-10428-s002.xlsx-ST12-Unnamed_1
Genes (86): ICAM1, COLEC11, S100A16, F11, LGALS4, PTK7, IL10RB, TNXB, TNFSF12, NRCAM, GHR, UGT1A6, TRIL, PRSS8, NTN4, CILP2, APOA4, PAICS, MIA, IL1RN, LRP12, BDH2, GPNMB, ANGPTL4, ADH1B, KNG1, C6, APOA5, RARRES2, FBP1, RPS6KA1, AIF1, ATF6B, PDCD6, PIGR, IDUA, UGDH, SIGLEC7, C2, C1S, CPN2, APOH, PLCG1, ASGR1, F2, HGFAC, APOC3, PXDN, HSPA1A, CXCL16, COL6A3, KLKB1, INHBC, COL15A1, ADAMTSL1, PCSK9, AGRN, PLG, HTRA1, ERAP1, IL18RAP, GCA, SEMA6B, ICAM4, CRYZ, UROD, NPPA, TIE1, C1R, AGER, ALDH2, PLXNB2, ULK3, ITIH4, F10, APOB, PFKM, SHBG, PLA2G12B, CYRIB, DNAJB4, CRELD1, ASL, CFB, GSTO1, HSPA1B

Column: DOM-28-10428-s002.xlsx-ST14-Unnamed_2
Genes (16): APOC3, C1R, C1S, COL15A1, KNG1, LRP12, F11, TNXB, APOB, ANGPTL4, NPPA, PCSK9, KLKB1, TNFSF12, ADH1B, COL6A3

Column: DOM-28-10428-s002.xlsx-ST16-Supplementary_Table_16_Protein-protein_interactions_from_STRING_database
Genes (6): KLKB1, F11, APOB, APOC3, C1R, C1S

Column: DOM-28-10428-s002.xlsx-ST16-Unnamed_1
Genes (5): KNG1, C1S, APOC3, PCSK9, KLKB1

Column: DOM-28-10428-s002.xlsx-ST17-Unnamed_1
Genes (843): PROC, UPP1, NCAM1, CPM, MAD1L1, AFM, ESS2, BPIFB1, KLKB1, DAPK2, AHSG, CA3, CD300C, VOPP1, SNX1, CST6, CREG1, GPNMB, PDE4A, CTSS, MMP8, LRIG1, SELP, A1BG, C4BPA, CYB5A, S100A12, KLK13, APCS, FAM3B, IGFBP2, FGF23, FAM20B, ANXA1, C5, SGK3, TIMP2, TNFRSF1B, DKK3, IGFALS, GLRX, PCSK7, SERPINE1, ROBO1, GSTA1, BTNL9, PLA2G2A, SERPINA9, PTPRU, TRIL, FBLN5, KYAT3, C1R, THBS4, UROS, FMOD, CFHR1, MAPK13, CA1, AGRN, PLEKHA7, GLTPD2, OBP2B, DLK2, ROR1, ASF1A, SERPINB8, SERPINA1, GNMT, PLG, CRYZ, OXT, AKR7A3, LYZ, CLEC3B, ERAP1, OLFM2, FAIM, CETN3, ST8SIA6, BRSK2, SORD, FKBP4, CLSTN2, CBLN4, RPS6KA1, DNER, LGALS9, THBS2, BCHE, SERPINF2, IGF1R, APOA5, LEPR, FBP1, ANGPT2, NSF, CCNH, UROD, DNAJB4, ANKRD27, GSTO1, GXYLT1, TLL1, GFRA2, IDUA, VNN2, CNDP1, SAA2, COL1A1, TNFRSF1A, SERPING1, PRSS27, CCN5, PLOD2, ANG, SOD3, NCR3, FTCD, LRRTM4, CD200R1, CLEC12A, PLCG1, COL6A2, SCUBE1, ARF4, SPINK6, FETUB, LBP, EPHA1, PDXK, LGALS8, IL18RAP, BPI, PAICS, NTRK3, CSF1R, APOC1, SPON2, HEXB, SERPINC1, VEGFA, SELE, CLN5, NUDT1, ALDH3A1, SERPINF1, SERPINA4, CPQ, AGRP, SRA1, CD72, CNTN1, EDIL3, TCEA2, MAN1A2, NOTCH1, LGALS4, BMPER, ACY1, KLK7, ANXA2, AZGP1, NDST1, ANGPTL3, TF, CCS, ENGASE, CYTL1, BLVRB, MATN4, CILP2, LRRC32, CTSH, IGFLR1, CDNF, TALDO1, SHH, ITIH4, PTGES2, SFRP1, SVEP1, C6, UAP1, ATRN, TLE5, PGM1, WFIKKN1, EPO, ATF6B, GRHPR, SPOCK2, PLAUR, CHST9, SPINK4, BPHL, UXS1, PROK2, GNPTG, ESD, B4GALT6, UGT1A6, CLMP, PSAPL1, CTRB2, CFD, MX1, IL10RB, HP, ITIH5, FOLR2, HSPG2, ACAT2, CCL3L1, NRP1, PLA2G12B, ENPP5, SIGLEC12, CXCL10, CHST12, NQO1, RET, PIGR, CA6, ADM2, TNXB, CDH5, CRISPLD2, BOC, EFEMP1, LRIG3, PKDCC, APOE, OLFML3, CST1, RPIA, ENTPD6, LGALS3BP, ALDOC, PNLIP, ALDOB, NFASC, PCSK9, SCGB3A1, NTM, RFK, LILRA3, APOF, MMP19, GGH, SLITRK5, MMP7, TNFSF15, SMPD1, GFRA1, FABP1, SIGLEC1, IGSF3, SAA1, HBZ, CRP, TIE1, SEMA6B, CSF2RB, EFNA4, ETFA, GSTM1, EPB41, TIMP4, FAM177A1, LCP1, POSTN, DCXR, IL17RA, NRP2, COLGALT1, SEMA3C, CCDC126, UNC5C, HAPLN1, EVA1C, PXDN, ARHGEF25, FGL1, ITIH3, AOC2, QPCTL, DEFA5, TREM1, INHBB, LILRA5, F10, LEFTY2, IL1R1, SERPINA5, GCA, CD8A, CPB1, BCAM, HSPA1L, KLB, MAN1C1, FCRL6, WFDC5, VARS1, GALNT16, DNPH1, PFKM, ADGRG1, MICA, ALDH1A1, PCDH10, GHR, RGMA, C8G, ASGR1, MGAT4B, UNC5D, POR, LY75, NPW, PCOLCE, LECT2, CTSD, ACAP2, MFGE8, CPOX, NPPB, SWAP70, EVL, IL17B, CXCL12, SELPLG, SHBG, GBP1, ANTXR2, DNAJB12, NMB, SIGLEC9, SIGLEC7, EGLN1, NPL, DSG2, TMEM132D, FCRL3, PSG5, SIGLEC14, CHST4, IGFBP4, SH3BP2, MGAT2, PLXNB2, PLA2R1, HSD17B14, CA8, NOTCH3, CXCL16, LAYN, CFH, PSAT1, ATP1B2, LAG3, PCOLCE2, TNFSF13B, CSNK2B, GKN2, TLR3, C2, FGFR1, KLK14, INSL5, TAGLN, TPP1, NAGK, NRCAM, ASRGL1, ESM1, PZP, ADH1B, MDGA2, F5, PPA1, DPY30, ADH1C, KCNAB2, DNAJB9, COL11A2, HNRNPAB, NCAM2, SLAMF6, BDNF, SYT11, SERPINA12, PECR, OAF, ACE, IL2RB, ADIPOQ, FCER2, ECI1, ALB, LUM, AMBP, TNFRSF21, MPO, CRELD1, ERAP2, LRP11, ECHS1, ARSA, ADAM23, CRHBP, POFUT1, SERPINB1, LAMC2, KIR2DL4, ENPP7, PSME2, PNLIPRP1, PGLYRP3, MSR1, IFI16, MXRA8, IL36R, AKR1C3, ASPN, SDF2L1, CDCP1, RNASE1, PPP1R1A, DCTPP1, AMY2A, FABP2, CYRIB, IL1R2, DEFB1, CHGB, HAVCR1, GAS1, MAN2B2, FCGR3B, ZG16, LTBP4, GRAMD1C, ENPP2, ACAA1, AMY1A, BPIFA2, MPG, GPC5, FGFBP1, MYOM2, PSMD9, NDRG3, TPST1, CTSZ, AIF1, GM2A, LGALS3, GCKR, LRRC15, SLAMF7, SMPDL3A, ITIH1, CCL3, HSPA1A, VWA1, TCN1, FBP2, MSMP, XRCC4, FSTL4, PRSS2, CACNA2D3, ST6GALNAC6, OLFM1, NTRK2, MASP1, REN, DLK1, KRT1, VASN, PLA2G7, GNPDA1, IL16, PLXNC1, CDH17, IL12B, EPHA10, TNFAIP6, VTN, PCBD1, NUCB1, CD36, PSG3, NT5E, IDH1, CCL18, CTRB1, DEFB104A, GRN, IGFBP7, NEGR1, C1RL, UST, NPNT, FLRT3, KIRREL2, CBLN1, FBLN1, TMEM132A, AMY2B, NPDC1, NAAA, MANSC1, KREMEN1, CTSO, CHRDL2, CR1, F2, HAVCR2, SLITRK1, TMEM190, JUND, DDT, CST2, GPD1, NTN4, ACVRL1, LTF, GAA, BCAN, OSMR, CRABP2, BTD, COLEC12, LINGO1, FAM234B, FTL, MRC2, PLAT, ARG1, PLAAT2, ADI1, LILRB2, MRC1, APOB, CDON, IBSP, MYORG, CPA4, CTSF, COLEC11, STAMBPL1, PLXNA1, MFAP4, MANBA, MFAP2, IGLON5, MATN3, PREP, SAT2, IGFBP1, PEAR1, HRG, CXCL8, CD160, PTGR1, TNFSF12, ITLN1, APOC3, KNG1, SERPIND1, HMG20B, PPIC, NAGPA, BPNT2, EFNA5, PILRA, MYDGF, RNASE6, CST7, ICAM5, NEO1, GLIPR2, SIAE, IL18R1, SLITRK6, FAM20A, NCF1, MMP12, IL1RAP, PROS1, HDGF, FAH, IGF2R, FAM171A1, GATM, APOH, UGDH, RIDA, ADA2, MMP9, TNFSF8, CARD19, LDHA, EFNB2, LARGE1, IGFBP5, CFI, RBP4, HGFAC, FCN2, SPATA20, HSPA1B, MVD, C7, BDH2, NPTX2, CD300A, CD209, BMP7, TGM3, PDLIM4, HSPA13, C3, CCL28, CRYGD, CFHR3, ADAM22, INHBC, CNTFR, NADK, PSMB1, C9, SCARA5, IL5RA, ADH1A, PSG4, NCAN, TES, PCSK2, COL6A1, SIGLEC6, RTN4R, ADAMTS15, CFHR4, TFF1, SPP1, TMEM132C, HTATIP2, RECQL, IFNLR1, CCM2, NPPA, CD58, PTK7, PPT1, SEMA5A, RCAN1, P4HB, GSTT1, FCGR3A, ST3GAL1, THYN1, TFPI, CD109, C1orf56, ISLR2, RARRES2, TINAGL1, CAPG, TPST2, PLTP, PSG9, FJX1, FN1, MIA, PLXND1, GLCE, IDI2, TLR1, PTPRS, C1S, ALDH3B1, ADAMTSL2, SECTM1, RBP5, LSAMP, VAT1, MGP, KYNU, PIANP, NOTUM, CPB2, NAGLU, SCG3, RBP1, MYZAP, CPLX2, GALP, PPA2, TMEM132B, SEMA6A, CRISP2, LEAP2, CTSB, AKR1C4, LIFR, VWA2, S100A16, PRCP, IL18BP, ITPKA, DLL1, APOM, GDF15, FGG, SAA4, APOL1, MICB, MARK3, IL12RB1, CR2, INSR, CST3, CD200, IL1RN, GALNT13, CPN2, KIR3DS1, SERPINA11, FOLR3, ACP5, ERO1B, HHIP, DCLK1, RPL12, APOA4, PRSS3, DEFB4A, RNASE4, FAM3D, SLITRK3, F13B, DNAJB6, IL11RA, DHX58, PYGL, ULK3, F11, ITIH2, ALDH2, CHL1, MINPP1, ICAM4, KIAA1549L, CD46, AOC1, SIRPG, EPHB4, CDHR5, AGER, ART3, ARHGAP25, TLR2, SERPINA10, HAPLN4, ACAN, NPTXR, CPZ, BIN1, WARS1, VWF, CXCL5, RELT, ASL, SEZ6L, SERPINB13, OMG, CCL4L1, LILRB1, GP1BA, TNFSF14, CFHR2, IGFBP3, CELA2A, COL6A3, LPO, HTRA1, SEMA7A, ART4, WFIKKN2, ENPP6, ADSS1, FGFBP3, NLGN1, HGD, ASAH2, RNASE2, HK2, ADGRE2, SPINT1, CCL22, PRSS8, F7, FCRL4, CD55, ADGRF5, EPHA5, DPT, CCDC80, CFB, MYBPC1, TIMD4, MET, CST4, CREB3L4, KLK10, GOLM1, DSCAM, LGMN, RBP7, CHI3L2, HS6ST3, MCEMP1, FSTL1, CHAD, ENO3, FAS, PDGFRL, CP, TGFBR3, CCL25, ADAMTSL1, CD248, GSN, KIR2DL2, RIGI, KRT20, IGDCC4, DLD, CD4

Column: DOM-28-10428-s002.xlsx-ST18-Unnamed_2
Genes (827): AMY2A, ROBO1, SHH, GLTPD2, ST6GALNAC6, HGFAC, ESS2, AHSG, FLRT3, THYN1, CSF2RB, CRELD1, PCDH10, IL11RA, PSG5, CYTL1, SRA1, LRIG3, IL5RA, CPB2, PPA1, CA1, SERPINA5, SIGLEC14, GKN2, OBP2B, TIMD4, ENPP7, IGFBP1, FAIM, GCKR, UXS1, FBLN1, PRSS27, CRABP2, CPB1, HSPA1B, LRRC32, SERPINF2, ASGR1, NUCB1, SLAMF6, ENGASE, UNC5C, F10, SYT11, SERPINE1, TNFSF15, SERPING1, UPP1, TMEM132C, TFPI, LIFR, LGMN, AKR1C4, CFHR2, VARS1, S100A16, MMP19, FOLR3, ENPP6, TRIL, TES, KCNAB2, CLMP, CD209, TNFRSF21, CNTN1, HTRA1, NCR3, SIGLEC7, CYRIB, TNFSF14, POR, CXCL12, C7, MYBPC1, IBSP, GRHPR, HDGF, NCAM2, PRSS2, FGFBP1, OAF, PEAR1, GPD1, PIGR, MYDGF, FMOD, PLG, GAA, SAA4, FGFR1, COL6A3, MICB, RELT, CPOX, ACE, LYZ, MPG, PROS1, MYORG, MVD, RPS6KA1, HAVCR1, ACVRL1, SMPDL3A, LY75, CCL22, PSME2, NPPA, NTRK3, LGALS3BP, CRP, ERAP1, ENTPD6, POFUT1, PLAUR, CD160, PRCP, OLFML3, SCUBE1, LRRTM4, VEGFA, ADH1C, CFH, ADH1A, ATP1B2, CTRB1, NAAA, CTSH, SERPINA11, PLXND1, TINAGL1, CP, CST3, PLAAT2, THBS2, TMEM132D, SERPINA10, CCN5, PLXNC1, SGK3, ARG1, TGM3, CCL4L1, PLA2G7, LBP, CCM2, CD36, OMG, PDGFRL, MICA, COLGALT1, PTGR1, CARD19, FCER2, LCP1, RBP4, PPA2, ANKRD27, PRSS3, EFNA4, PREP, IDUA, HSPA1A, MFAP4, CLEC3B, CBLN4, FCRL3, JUND, CCNH, MAPK13, IL17B, GSTO1, ARF4, LRIG1, FAH, CFD, THBS4, CCL25, CDNF, SERPINF1, TLR2, LTBP4, MPO, BCAM, PSG9, FGFBP3, ASRGL1, MFGE8, NFASC, NUDT1, ITLN1, FKBP4, NEGR1, ISLR2, MGP, P4HB, CD4, GATM, TIMP4, BCHE, TMEM190, SIGLEC6, MSR1, EPB41, IDH1, PKDCC, FBP2, CR2, CLSTN2, TNFAIP6, ATF6B, NRP1, VTN, TNFSF12, PPIC, ITIH4, NOTCH1, KIAA1549L, IGFBP5, ANGPT2, SLITRK6, ALDH2, AIF1, CAPG, TREM1, DNAJB6, CA3, FABP2, LEPR, NTRK2, LAYN, PSAPL1, TGFBR3, CHST4, SEZ6L, CDON, ZG16, VWA1, VASN, APOE, APOC3, FGF23, ALB, APOF, CXCL16, BMPER, GNPDA1, ARSA, CA8, MCEMP1, UROS, IGF1R, RNASE2, CYB5A, GLCE, DNAJB12, CCDC126, CD200, RGMA, SAA2, HSPG2, SPATA20, PNLIPRP1, DNAJB4, ADAMTSL1, PLAT, ART3, CTRB2, POSTN, ARHGAP25, GOLM1, APOA5, XRCC4, PSG4, SERPINB8, CNDP1, LGALS9, SELP, CRYZ, PDXK, ESD, NOTUM, IL36R, EVL, SIAE, C1R, CTSO, QPCTL, TNFRSF1B, C3, STAMBPL1, TLL1, NT5E, IL12RB1, NAGK, DEFA5, MINPP1, TIE1, LINGO1, FCRL4, HBZ, CDHR5, ADM2, CHRDL2, PLCG1, TCN1, IL10RB, SOD3, TF, NADK, SEMA5A, CXCL10, FN1, CHST9, ST3GAL1, BIN1, CHL1, REN, GSTT1, CST1, CLN5, CETN3, SWAP70, NDRG3, GHR, WFIKKN2, AMY2B, PCSK9, CRYGD, COL6A2, EFNB2, ACAA1, PLA2G12B, FBP1, DLK2, KYNU, ADIPOQ, BTD, RCAN1, ANTXR2, MSMP, IGDCC4, APOC1, LAG3, CTSS, F7, IGF2R, APOH, MDGA2, FAM3B, GALNT13, CPM, CDCP1, AGRP, AOC1, DAPK2, EGLN1, NPL, PDE4A, AKR1C3, BDNF, BPNT2, AFM, TNXB, SLITRK5, ACAP2, PECR, UGDH, FAM234B, CD55, SERPINA4, CPQ, PROC, PNLIP, SECTM1, IFNLR1, TPP1, GALP, MMP12, EPO, FAM171A1, C4BPA, CXCL5, LTF, ASPN, NCAN, PTGES2, F11, HP, FAM3D, HAPLN4, PLEKHA7, DNER, DLK1, GM2A, F2, CDH5, FCGR3A, APCS, GP1BA, GLIPR2, EDIL3, ART4, DEFB1, NRCAM, TALDO1, PDLIM4, MXRA8, ALDOB, DLL1, CST6, A1BG, NTM, KLK10, CACNA2D3, EFNA5, NRP2, PTK7, FABP1, PPT1, SEMA3C, PGM1, ENPP2, EPHA1, RARRES2, CHAD, KLKB1, TMEM132B, MRC2, RECQL, ADSS1, EFEMP1, NAGLU, DLD, HRG, CD8A, PFKM, HAPLN1, TNFRSF1A, RPIA, BPIFB1, SIGLEC12, MAN1A2, DPT, CBLN1, CD248, MYOM2, CFHR3, LEAP2, ASL, DSCAM, ANXA1, SEMA6A, SPP1, SCG3, KIRREL2, SLITRK3, GFRA2, IGFBP3, MGAT2, RIDA, SEMA6B, C1RL, IL1RAP, SPINT1, CREB3L4, ALDH3A1, RNASE1, FSTL4, LSAMP, TPST1, KIR3DS1, INSL5, SELE, BTNL9, PZP, ITIH5, IL18BP, DSG2, FOLR2, NOTCH3, GGH, PSMD9, IGLON5, DPY30, NPPB, ICAM4, MATN3, ITIH3, COLEC12, ALDH3B1, SAA1, ARHGEF25, FCRL6, CD58, DCLK1, LUM, CFB, AMY1A, LPO, IGFBP4, INSR, ADH1B, GPC5, SERPINB13, FJX1, ANGPTL3, ITIH1, MMP8, SORD, MARK3, ADAM23, LRRC15, LRP11, GLRX, IL1RN, IL1R2, CILP2, EVA1C, ALDOC, GSTM1, DKK3, NDST1, CPLX2, C5, IL18R1, LILRA3, OLFM2, MMP7, TNFSF13B, KRT20, NTN4, RPL12, PROK2, VNN2, ASAH2, BPI, FAM20B, APOA4, SERPIND1, NPW, ERAP2, NQO1, LDHA, ENPP5, AGER, SIGLEC9, DDT, RFK, UGT1A6, PYGL, MGAT4B, NCAM1, NCF1, LAMC2, ANXA2, LILRB2, KLK7, FSTL1, ANG, COL1A1, MRC1, WFIKKN1, FCN2, CCL28, CTSD, CCDC80, SHBG, C9, RBP5, OXT, KREMEN1, CDH17, FAM177A1, BRSK2, PGLYRP3, FTL, TIMP2, PCOLCE, KRT1, DCTPP1, UNC5D, SH3BP2, LILRB1, TMEM132A, CSNK2B, NAGPA, MX1, TAGLN, SNX1, ST8SIA6, CFHR1, IGFALS, ENO3, ROR1, PSG3, OSMR, PLTP, FGL1, SPINK6, GNMT, MFAP2, CRHBP, SELPLG, CST7, PLXNA1, ACAT2, SPON2, PILRA, EPHB4, UAP1, CSF1R, COL6A1, BLVRB, HSPA13, CCS, TLE5, TFF1, PAICS, AOC2, IFI16, BPHL, KIR2DL2, RBP1, INHBC, SPINK4, ADI1, EPHA10, FTCD, C8G, CD72, WARS1, BDH2, ADAMTSL2, CLEC12A, GALNT16, PLA2R1, C2, IDI2, FAS, DCXR, CTSF, LECT2, CPZ, BOC, ESM1, LARGE1, AZGP1, CRISP2, F5, TLR3, SERPINC1, CST2, IGFLR1, PLA2G2A, NMB, NPNT, AGRN, KIR2DL4, SMPD1, PIANP, PRSS8, PPP1R1A, BMP7, CFI, C6, SERPINA12, CELA2A, ACY1, SAT2, LEFTY2, NLGN1, VWA2, GDF15, ETFA, FAM20A, SCARA5, CA6, MASP1, ITPKA, IL2RB, HK2, FETUB, VWF, CRISPLD2, PCBD1, BCAN, MYZAP, HSPA1L, SDF2L1, ADGRE2, PSAT1, APOB, LGALS8, DEFB4A, CTSZ, MIA, F13B, IL12B, CD300A, LGALS4, GPNMB, GCA, SLAMF7, KLB, BPIFA2, ASF1A, IGSF3, COLEC11, ADAMTS15, PCSK2, SLITRK1, CXCL8, CREG1, CTSB, VOPP1, FBLN5, GRN, GXYLT1, SERPINA1, C1S, PLXNB2, RNASE4, ACP5, CNTFR, UROD, FGG, MANBA, CHI3L2, CCL18, GSN, IGFBP7, KLK14, ADA2, B4GALT6, NPTXR, PTPRS, GFRA1, CPN2, DNPH1, HEXB, CD109, RIGI, FCGR3B, RBP7, AKR7A3, HHIP, SIGLEC1, PTPRU, GAS1, TLR1, APOL1, WFDC5, COL11A2, ITIH2, HNRNPAB, ADGRF5, APOM, MET, PCSK7, SEMA7A, C1orf56, KNG1, GNPTG, LILRA5, CCL3, NPDC1, TCEA2, CST4, RTN4R, GSTA1, ALDH1A1, MMP9, CD200R1, HSD17B14, MAN1C1, ATRN, OLFM1, CD300C, LGALS3, PXDN, ULK3, CHGB, ECI1, MATN4, NPTX2, PCOLCE2, IGFBP2, SPOCK2, HAVCR2, SVEP1, UST, SERPINB1, KLK13, DHX58, RET, DNAJB9, INHBB, IL16, S100A12, MAD1L1, IL18RAP, CR1, GRAMD1C, CFHR4, CCL3L1, CD46, SIRPG, TPST2, ACAN, ECHS1, TNFSF8, PLOD2, SFRP1, ICAM5, IL1R1, EPHA5, SCGB3A1, CPA4, SERPINA9, CHST12, HGD, RNASE6, MANSC1

Column: DOM-28-10428-s002.xlsx-ST19-Unnamed_1
Genes (41): ITIH4, TRIL, PLG, COL6A3, PLEKHA7, APOC3, C1S, PCSK9, HTRA1, TNFSF12, IL10RB, C1R, RPS6KA1, IL18RAP, ADH1B, KLKB1, HGFAC, PLCG1, TIE1, APOA5, SEMA3C, APOB, AZGP1, IL1RN, APOA4, GCA, PLA2G12B, ATF6B, CXCL16, F11, F2, KNG1, IDUA, UROD, INHBC, PTK7, ASGR1, APOE, ALDH2, ADAM23, RARRES2

Column: DOM-28-10428-s002.xlsx-ST20-Unnamed_2
Genes (12): APOB, C1S, PCSK9, C1R, TNFSF12, KNG1, HTRA1, SEMA3C, COL6A3, HGFAC, ADH1B, F11

Column: DOM-28-10428-s002.xlsx-ST21-Supplementary_Table_21_Genetic_instruments_cis-pQTLs_for_proteins_used_in_Mendelian_randomization_in_UKB-PPP_replication; DOM-28-10428-s002.xlsx-ST22-Unnamed_2; DOM-28-10428-s002.xlsx-ST23-Supplementary_Table_23_Associations_of_identified_proteins_with_cardiovascular_outcomes_using_Mendelian_randomization_in_UKB-PPP_replication
Genes (11): ANGPTL4, F11, PCSK9, COL6A3, TNXB, TNFSF12, C1S, C1R, COL15A1, ADH1B, KLKB1

Column: DOM-28-10428-s002.xlsx-ST24-Unnamed_1
Genes (12): F11, KNG1, APOC3, TNFSF12, COL15A1, ADH1B, PCSK9, C1R, APOB, C1S, TNXB, KLKB1

Column: DOM-28-10428-s002.xlsx-ST25-Supplementary_Table_25_Associations_of_identified_proteins_with_cardiovascular_outcomes_using_Mendelian_randomization_in_East_Asian_populations
Genes (11): COL15A1, APOB, F11, KNG1, KLKB1, TNFSF12, C1S, PCSK9, ADH1B, APOC3, C1R
